Paper: PMC12895465
Source: Rummagene, which extracts columns of genes from supplementary tables. Genes are given as human symbols even where the study used another organism, and not in the table's order.

Column: JCMM-30-e71047.nxml-TABLE_2-Gene_symbol
Genes (5): GP5 ST3GAL6 SVEP1 KDR TMEM132C

Column: JCMM-30-e71047-s001.docx-0-Table_S1_SNPs_Used_in_the_Primary_PRS_Calculation_1
Genes (92): POLI CHD1L TEX9 ZNF208 OCIAD1 STAG3 SAMHD1 ACD TERF1 PSMB4 MAX HLA-DMB PEG3 USP7 MPHOSPH9 TERT LONP2 EXOSC10 RPAP2 PRDM7 CDA GATA2 ZSCAN5B NFYC ZFHX3 PSMC3 XPO7 RAB2B DCAF12 CIMAP1A SLC16A4 SLC2A9 UBE2D2 DIS3 SLX4 PARN TK1 TRMT61B TRMT1 PRDM14 PML ZNF236 SH2B3 MGA CEBPA RFWD3 POT1 TYMS THRB SENP7 ATM NKX2-3 VIRMA ATIC ZCCHC8 ZC3HC1 PPP1R36 PARP1 GAB4 CFAP184 ACYP2 SHQ1 WEE1 MPHOSPH6 NAF1 TCL1A TNPO3 SPOCD1 NOC3L ZNF462 MAP2K2 MCM4 HSPA4 DCAF4 IKZF1 ADAP2 TEN1 SMC6 CTC1 RPA2 BEST4 KITLG PPRC1 KBTBD6 HBB PABPC4 UPK3B TEP1 VIPR2 APOE SRSF9 STK31

Column: JCMM-30-e71047-s001.docx-9-Table_S11_Forward_Direction_Mendelian_Randomization_MR_Sensitivity_Analysis_Results_with_Added_LD_Proxies_1; JCMM-30-e71047-s001.docx-13-Table_S15_Summary_of_Instrumental_Variables_Used_in_the_Protein-LTL_Backward_Direction_MR_Analysis
Genes (11): SVEP1 PLOD3 CHL1 THPO GDF15 TNFRSF17 ST3GAL6 MZB1 COL28A1 KDR TXNDC5

Column: JCMM-30-e71047-s001.docx-15-Table_S17_Associations_Between_the_LTL-Associated_Proteins_and_AAA_Incidence_in_ARIC_1987-2019_3
Genes (5): CHL1 GDF15 TNFRSF17 ST3GAL6 KDR

Column: JCMM-30-e71047-s001.docx-17-Gene_Name
Genes (11): THPO COL28A1 TXNDC5 PEAR1 MZB1 GP5 GDF15 PLOD3 KDR CHL1 TNFRSF17
